Paper: PMC12307961
Source: Rummagene, which extracts columns of genes from supplementary tables. Genes are given as human symbols even where the study used another organism, and not in the table's order.

Column: CCHTS-28-7-1205.nxml-Table_1-Gene
Genes (13): UBE2D2, MTF1, VEGFA, DLST, GLS, DLD, DLAT, UBE2D1, ATOX1, CD274, COX11, SLC31A1, FDX1
